Gene lists read by software from the paper's tables and supplementary files (Rummagene). Names were converted to human gene symbols, whatever the organism studied; row order is not kept.

Genes (967): JAZF1 PCDHB14 PREPL ATP10D ADIPOQ TCFL5 AHI1 SAMSN1 TNFSF13B C3AR1 CXCL12 TOP6BL CD24 HOXB3 KERA CASP8 ST8SIA1 CRISPLD1 KCNMB4 CLCN5 SLC16A14 JAM3 TRIM14 MKNK1 S100A4 ARL4C RBMS3 MAL LCP2 HACD2 SOWAHC TBC1D2B DOCK9 SOX11 AQP3 SLC7A1 PCDH17 CCDC8 EN1 CCDC80 IRAK3 GPR183 IGFBP3 LCP1 SNX7 KLHL2 MIS18BP1 MAN1C1 ETNK1 CCR1 KCNT2 PLPP5 PRKAA1 KPNA2 FAS NDN HACD4 MAST3 BTG3 CSF2RB PLXDC2 EVI2B AHR CSTA MSR1 SBF2 PLEKHA5 CBX4 C1QTNF3 RPS24 PTTG1 TANC2 SLFN11 SYTL2 GGTA1 OLFML2B PERP PELI1 RPL22L1 EIF1AY CYBB CCL2 GLS RUNX2 EFHC1 ZNF559 PLAAT4 HPGDS MRC2 CD163 ADH1B LRP11 COL21A1 SH3BGRL SLCO2B1 TMEM176A STAMBPL1 SRGAP1 OAS1 BICC1 CD44 CD109 IGSF3 CYB561 CD300A SQLE TMEM98 CAPN6 FKBP11 HLA-DPB1 TUSC3 RAB31 RASA2 PLXDC1 GPC6 LILRB2 HMGN1 ACSL4 HCLS1 CCL18 ST8SIA4 ZNF431 ITGB8 AMMECR1 S100A10 FGF18 OSGIN2 CPXM2 KYNU PRTFDC1 RTN1 ELAVL2 HPS3 RFC3 ZNF556 GIMAP2 PALM2AKAP2 CXCR4 ZNF83 FRMD8 PRC1 TBC1D16 LHFPL2 CPXM1 SLC30A7 ENPP2 BTG1 LFNG TMEM45A PIEZO1 FMO1 CHRNA1 DCN CMPK2 GOLM1 KIF2A DCLK1 BCAT1 ADCY7 LMF1 ZFP90 RAMP3 USP9Y MMD LACC1 ERBB3 C1S HRH1 SDC2 NMI S100A2 STMN1 ADAMTS2 AKAP12 RAB30 SCD5 DPP4 DPY19L3 TMEM123 ID4 AHNAK2 HLA-DQA1 IFT52 TENM1 SPIN4 RNASE4 ARG2 ADCY3 ARMCX4 EHD4 EEIG2 MARCKS SLC9A9 ZEB2 MCUB NPNT ANK2 SGCE FLVCR1 PLP1 TMEM176B MTMR9 IRF8 FRZB DAAM1 IL17RD EDN3 EMILIN2 MAMDC2 TTLL11 LY86 HIP1 EVI2A XYLT1 LRTM1 RAI14 FYN TMEM119 FPR3 GPX8 SPTAN1 CSRNP3 TPST1 IRF7 ARSD DAB2 VCAN TUBB6 SCAF4 RIMKLB CD53 FAT4 HSPA6 PRCP BMP5 SSR1 MAP9 MYL5 DSEL LRRC17 RFXAP ADAMTS12 EEF1A1 SGMS2 CEP126 MS4A6A GADD45A SEPTIN11 ADAP2 NAP1L3 IFIT3 ECT2 RBM3 HNMT TDO2 PPIP5K2 MIF CEP44 CYS1 FGL2 PRICKLE1 TNC PLAGL1 KDSR TRIQK HCK LAIR1 IFI16 STK26 TRAF5 DPT ACKR1 FGFR1 NBL1 FSTL1 CTSK ZNF677 IFT80 BEX2 CPVL CHRDL1 CYBRD1 SAXO6 ATP1B3 PTGFRN PDGFD PCLAF TENT5A VSIG4 PCOLCE HLA-DRA VCAM1 RBM43 MYCL ELN APOE MRC1 PLXNB2 RALGPS2 RGS2 CNTN1 NCKAP1L NOVA1 PIK3AP1 ARL4A FAM117A PLSCR4 NAV1 GPNMB HTRA1 LPAR1 ADAMTS5 GLMP SLC39A10 TSHZ3 PLEKHA2 MARVELD1 LIPA RNASE6 LGALS3BP ELF4 ZFP36L1 GAS1 OLFML2A TSHZ2 KAZN ASS1 UHRF1 LAMA4 CNRIP1 MCTP1 PLCE1 FNDC1 IQGAP2 DOCK8 B3GALNT1 NIPSNAP3A COL6A3 ITGBL1 SLC12A7 FAM161A LUM SNTB2 MGAT5 PRICKLE2 PID1 CMTM7 FAP SFT2D2 PML F2R GBP2 KDM5D CCL8 RBP1 CDKN1A CTSS SERPINE2 GJA1 CALHM2 ADAMTS9 NAV3 GPC3 WIPF1 TMEM43 SESN3 TIMP1 SOCS2 PAX7 MFHAS1 SIK1 ABCA8 PLAU VASH2 MFAP2 FZD1 KCNE5 LGALS8 COLEC12 CFB CASP1 PLIN1 IL1R1 DDAH2 PTPRF CDON EBPL PTK2 C7 CDH11 CYBC1 MYD88 SGPP1 MAP3K5 EBF3 EMB DCAF16 C1QC ERAP2 ADD3 PROM1 LPXN EZH2 C5orf24 ARHGAP36 COL15A1 MBNL3 JMJD1C SOCS3 SERINC5 GBP1 ATP8B4 CYP1B1 ZNF268 NTRK2 HLA-DRB4 CDC25B ISLR RASSF4 CLIC1 ATP6AP2 SUCO PDGFRL BASP1 COTL1 AJUBA GLI3 LAMB1 NCF2 CARMIL1 COL5A2 SLC25A43 VGLL3 MPEG1 CTSC L1CAM ADAM28 CLU PODN TIMP2 PHACTR2 FCER1A CCR5 IFI6 ZNF567 SLC7A7 ABI3BP ZNF436 ACP5 SLC38A6 COL5A3 CCNG2 GIMAP7 FGD2 MXRA5 CD14 SFRP2 IL17B SIGLEC1 DTL TCEAL7 FBLN1 SLC44A1 C1R CASP4 TMSB10 ERRFI1 AIF1 TP53I3 CHODL GPR137B HMGCLL1 GORAB DTX3L REL IL32 APOC1 VWA5A BBOF1 FYB1 TWIST1 SERPINA3 KIDINS220 GALNT7 PRRG3 MMP2 TIAM1 IGSF10 LAYN TYMS CSF1R NCAM1 POU4F1 RND3 CCND2 KCTD12 LOX RAB8B CD47 HERC5 MGP SPP1 ZNF608 CLSTN2 HLA-DRB1 XRCC4 GLIPR1 IKZF1 MFAP4 EPB41L3 ELL3 COL14A1 SREK1 SPON1 CNN3 AKT3 CARD16 CFH MYH8 GXYLT2 MS4A7 SULF1 C1QTNF2 PRKAR2B FCGR2A KCTD3 BID TMED3 PTBP1 PLEKHA7 PRRX1 MS4A4A SFRP1 ZFP82 DMBT1 RAPH1 FBN1 KANK2 NID2 SLA PTPRC RNF213 DSC2 RPL31 XG ACER3 TRIM38 SLC2A10 PLSCR1 MEST ROBO1 FAT1 RBBP8 TGFBR2 PLAUR RGL1 SNAI2 REV3L HENMT1 TRIM22 NHSL1 CADM2 RGS10 RPS6KA6 CD1C EBF2 SOAT1 MAML2 LRRN4CL TNNT2 SLC35D2 TNFRSF10B GNA14 TFPI TGFBR3 ROR1 APBB1IP DMRT2 LOXL2 FABP4 CTSO IGF1 TRAM1L1 OMD SHFL POSTN RASSF2 TACC1 KCNQ4 F13A1 HGF RNASET2 SYK ABAT TTC8 GNG2 BRD3OS CHI3L1 STK17B SLC16A4 HSD17B11 PROS1 SEL1L3 PROCR PYGL CDK6 CLEC4A ZNF738 ADRA2A TNFAIP2 FGF2 CD200 NABP1 SULF2 PCDH18 NPM1 PNMA8A FRMD4B JAM2 CLMP ITM2A PSPH NOTCH2 ZNF529 TYROBP RABGAP1L TCEAL9 C1QA ALDH1L2 C3 LYZ CD84 CCL5 UST PLA2G2A ARHGAP30 GLIPR2 TCF7L2 P3H1 SEC24D CHSY1 CLEC10A DMXL2 RNF125 TUBA1A MMP16 SFRP4 ACAP2 RBP7 CTHRC1 AGTR1 FRMD6 GFRA1 ADAMTSL1 SP110 FOXP1 TMEM200A SEC23B OGN ARPP21 COL3A1 FBXL13 PDE1A GPR34 PTPRD THY1 HLA-DPA1 FAM171B ZNF711 RPL3 S100A16 ABRACL LPAR6 DDX60L EFEMP1 ACKR3 MDK CMA1 FCER1G PON2 PAG1 ANXA1 EML4 CMTM6 PTN BACE2 LZTFL1 CD52 ELK3 SAMHD1 PARVA SHD CD4 EGR1 MYL10 TPPP3 STMN2 STING1 DPYD KCNE3 BLNK TTC9 RARRES2 ZCCHC7 DACT1 CD86 LGMN TRERF1 ANKRD50 FST LYN FAM216A RBMS1 TPSB2 STAB1 PLPPR4 SNX10 CENPU PDGFRA PRPS2 CEP164 SPRED1 THSD7A CEPT1 FAM111A BEX4 MAD2L1 WDFY2 THBS2 GZMA ZWINT RIPK2 IFI44L COL5A1 MEIS2 MAN1A1 PRR11 UCP2 NEGR1 SHTN1 PEG3 ST8SIA2 MYF5 NBPF1 ZNF117 HS6ST2 HDGFL3 EPSTI1 CAPG COL12A1 RUBCNL PLTP CLEC11A GRK3 PGM2 CILP CFI RHOJ PGAP1 LRRN3 SLC2A13 IKBIP CYSLTR1 SERPINB9 EPHA3 C1orf105 PVALB CLIC4 MYO5A CXCL14 TLR1 PCDH7 GLT8D2 PSD3 PHLDA1 COL1A1 FCGR2B KDELR3 FXYD5 NES ANPEP ITGB2 RAP2B DOCK10 TRO RPS4Y1 MARCKSL1 TRPC1 MYL4 ADAM12 ACTC1 DDR2 MYH1 ZC3HAV1L IFI44 DAPK1 VAMP8 PYCARD OSMR NID1 ZC3HAV1 FMR1 GBP3 ZMYM6 APOBEC3G SRPX MPZL1 CALHM6 PXDN RRBP1 SAT1 PTGFR ARPC5 PAPSS1 HLA-DMB EDNRB MX2 EPB41L2 ANKRD44 CMTM3 FZD10 CEP15 CDC23 TMEM243 ZNF329 MYH3 ALOX5 CDC14B SERPINH1 POGLUT2 CDO1 NHSL2 CHN1 MEGF10 MEDAG CLEC7A FOS N4BP2L1 CD99 PHLDB2 DDX3Y PIK3CG CCDC102B VMP1 MYO1B GALNT16 CHD9 IL10RA SERPING1 LY96 MYBPH PABIR2 PGBD5 PDK4 MT1M TNFRSF21 TRAM2 CALML4 BCHE COL6A1 PENK KLF5 OLFML1 C1QB PTBP3 ATP11C ASPH HIF1A TSPAN12 BGN ARPC1B PLK2 ZSWIM6 NTN4 ARB2A NT5E DOCK11 GASK1B TTC28 NAALAD2 CKAP2 BTN3A2 C16orf54 PSAT1 ANTXR1 NCF4 ASPN IL33 UGDH TLR5 ZNF217 SLC66A3 GPC4 MYOF THBS1 RSAD2 PSMB8 PI15 TNFAIP6 UGCG EBF1 FN1 MAP1LC3C SCUBE2 PXYLP1 P2RX7 CCDC47 C1RL COL1A2 HOXB2 ZFY SMAD1 CPA3 SPARC COL4A1 ECM2 DEPP1 ASAP1 FGFR4 RECK ARL15 RAC2 ANLN FOLR2 ZNF503 TMEFF2 SOX4 NPL TSPAN4 PAK1 GAS2L3 TLR8 LHFPL6 SOX8 CD209 MACF1 PEG10 NRK ZNF521 SUPT20H LAPTM5 ADA2 OSTC BNC2 TLR7 MID1 DKK2 CASP7 TPSAB1 GPM6B HMGCS2 WWTR1 ITGAM SERTAD4 ANTXR2 GNB4 DEPDC7 ALCAM SAMD9 COL6A6 SPIN1 PTPRE CELF2 EGR3 HLA-DMA MCC TNFAIP8
Column: IMT2-4-e70093-s001.xlsx-S10-Unnamed_1

Genes (1404): DLGAP5 CSF2RA ALDH1L2 H2AX UNC93B1 STEAP2 ARRB2 DNAJB13 ZFP36L2 CRTAP HERC6 PA2G4 H2AC13 ANXA2 DOCK10 MMS22L MASTL GAS2L3 ITGAE H2BC15 OLFML2B TYROBP EZR EPB41L1 PDIA3 E2F4 C1QB ACTC1 RIOX1 RCN1 CD300A CYP1B1 SPG21 ZWILCH IQGAP3 PIK3R5 H2AC6 LRRC17 TJP2 GSDMD ASF1B MELK SAMSN1 COL6A2 GMIP SGPL1 SLC25A45 PYCARD S100A11 ARRDC1 H3C3 PEG3 BTG1 MUC1 EMILIN1 SIRPA SLAMF9 PPIL1 NEK2 PAPPA SOD3 C5AR1 CEBPA BIN2 CMTM7 EPHB2 PRKCD MIDN H1-5 DACT3 H2AC12 COQ8B ZMYND15 PMEPA1 P2RY12 SYTL2 SYT12 UGDH TLE3 MTHFD1L ISYNA1 TRPV2 TYMS IKBIP SPARC PRRX2 CENPU TYRO3 AKNA THBS3 RNF180 FCGR2B LPCAT2 EXT1 SPTLC2 ZC3H12D CGREF1 TAP1 CKS2 UCP2 CASP8 VPS33B POSTN ARHGAP27 FGD1 CDK1 CCN2 TRPM2 THBS2 IFIT2 TMEM45A MOV10 MAGEH1 THY1 COL8A1 H1-1 IL21R TMEM106A ICAM1 APAF1 CNN3 MEOX1 ATP1A3 SH3BGRL CSK CKAP2L SORCS2 HCLS1 GEN1 CDC20 PTBP3 WAS MSMO1 RGS19 TROAP FOSL1 MCM5 FGD2 SPATA6 MARCKSL1 PASK TFPI2 RAI14 CCDC88B SLC11A1 BCAR1 SDC2 CHKA DIAPH3 SHB NIBAN2 KCNN4 CCN4 APOE PRKCB CLIC4 DENND4A LY86 RIGI COL15A1 CCR1 CRIP1 RUNX3 SLC7A1 MAN1C1 PNP ELF4 IGFBP4 IQCK FBN2 FES CDK6 PNMA8B CIP2A LRRC25 CD14 B4GALNT1 OTULINL CXCL14 H2BC18 TUBA1A PPP1R9B RGS10 NCAPG SERPINB8 SLC39A6 COL14A1 FYB1 ATAD2 RUNX1 IFI30 CD300LB COTL1 TIFA TSPO ALDH1A3 HK3 TNN MGAT2 F13A1 RRM2 MRC1 PPT1 CDCA5 CNN2 SLC39A8 PLEK BAIAP2 TMEM164 HCK STAT3 PIP4K2A RAC2 VCAM1 ARHGDIB CGAS FGFR4 LMNA DENND1C PIK3CG TNFSF9 H3C8 B4GALT5 TNFRSF1A FBN1 LAIR1 SEC24D LILRA6 LPIN3 RAB3D CYB5R3 NCAM1 EXOC3L2 SOCS3 IL1B BCAT1 CARD9 BASP1 ARMC10 CLSPN H2AC11 CRYAB LAT2 IKBKE ARAP1 IL33R ATP8B1 RINL MYH3 H3C13 CKLF PYGL PLXNC1 CDK14 ARHGAP9 GPNMB TPBG FADS3 RAB8A ADAMTS4 MCM4 NCF4 FERMT3 DNMT1 B3GALNT1 H2AC4 ECSCR IQGAP2 S100A9 FSTL1 ANKRD13A C1QTNF6 ZSWIM6 TPM4 GPX8 CSF1 ANXA5 GRN MDFI LPCAT1 SPC25 CCNB1 TREML2 COL5A2 MGAT5 ADORA1 HPGDS TLR2 ESCO2 HK1 KNL1 EFEMP2 MOB3A KIF20A PAQR8 CPNE2 IL10RB GALC PPP1R18 SFRP1 H2BC3 PRCP TLR1 CCHCR1 NUF2 IFIT1 CTSS NAV2 HAS2 CEP55 VSIG4 NRG1 MAN2A1 S100A10 HIF1A TUBB SELL CORO2A PLCG2 ZNF568 UHRF1 SELPLG SH3PXD2B PTPRC GMDS IRF8 PTPN23 ARHGAP45 GJA1 PRR11 EXO1 ASNS NRROS C3AR1 SEMA6B CARD14 RND2 CENPI SYK HMOX1 PTPN22 PRDM5 FBLIM1 CD109 SGSH ENTPD7 HMGCR MFSD12 DNASE2 FAM20A GPR153 SHROOM3 RIN1 SMC2 TNC TLR6 SUSD3 INCENP ADAP2 GLA DPYSL3 LRP8 H4C11 P2RY6 NDRG4 TGFBI ZEB2 FAM107B S100A6 PSD4 EMILIN2 CHL1 MSR1 P3H1 CENPH SIGLEC1 HELZ2 AVPR2 PTPN12 FBXL19 LGALS9 SLC41A2 DDX60 LANCL3 CCR5 ENPP1 PMAIP1 TPCN2 TOP2A ARHGAP23 HMGB2 PVR LY6E PAK3 CTTN MYADM EMB ASPN B4GALT6 IL1R1 CORO1C MLKL CCND1 CCNF UCK2 MYD88 CENPF EPGN CTHRC1 LPAR4 NUSAP1 PIF1 CLEC6A NHERF1 ARPC5 SPRR1A MXD1 MCM6 SLC6A12 AACS TMSB4X CENPM KCTD13 SBNO2 COL1A2 CACNA1D PRAF2 SEMA4A AP1S1 SASH3 PGD TTYH3 CSRNP1 PKIB RGS14 H2AC8 GPX1 SNTB1 VIM AIF1 IQGAP1 FZD1 TBC1D13 IL7R DHRS9 SDF2L1 RAB3IL1 KLF16 KCNK6 P2RY13 INPP5D KIF3B CDK2 SNAI1 FAT1 TMEM150B IRF9 IL18RAP LMNB1 GALNS ACOD1 P2RX7 NECTIN1 NCAPG2 CTNND2 KCTD17 BTG2 ADGRE1 BEND4 CLMP RCN3 CD300LD CXCL1 PCSK5 CENPA CD37 GALNT10 STEAP1 LMNB2 DOCK8 IL17RA CDR2L SAMD9L FHAD1 SEC61A1 PXDN CFL1 TTK ITGB2 IFNAR2 EPSTI1 GSAP DEPDC1 RBBP8 C1QA GNAL IFFO2 RNH1 TNFRSF11A HSPB1 EFHD2 TTC7A ERF CX3CR1 CTSH GPR65 CLEC4E RASGRP4 CXCR2 GRIN2D GDF3 PRDX4 CHRNB2 ITGAM FANCM ARF4 LTO1 MARCHF1 TUBA1C UBASH3B CKAP2 PLK1 PLTP PLCXD2 MMP10 MMP12 CHD3 TMEM86A TNFRSF13B CENPT SLC25A24 SLC7A5 ARHGAP4 MYOD1 IL1RN MPEG1 SLC1A4 NCAPH MCM3 TICRR GNAI2 B3GNT5 HROB KDELR3 KPNA2 NCF2 H3C11 SLN ADAMTS14 BIRC3 DDX11 FKBP10 RHNO1 POLE DHX58 H2BC13 MYH9 CD200R1 CHST12 ROR1 ERO1A OAF PRKAR2B NEIL3 PTPRF TRIM46 RAD51AP1 KCNAB2 CLCN5 WDHD1 CAP1 MKI67 SKAP2 MS4A4A NIPSNAP3B HPS1 ALDH18A1 PTPRJ CD44 NAPSA OASL TGFB1 PID1 DRAM1 FN1 SP110 PIMREG ADNP BGN PHLDA1 CSF2RB CSRP3 TRIM59 SLC75A1 SPDL1 E2F7 FMN1 RAP2B DOK2 TASL CLDN2 RASAL3 ARMCX2 PLOD2 ARHGAP11A ISG15 CXCR4 COL18A1 GTSE1 TAGLN2 RRAD TCEAL8 CSF3R TNIP2 LOXL1 TENT5A RNASEL SNX7 ASS1 PTPRE IL4R POU2F2 MS4A14 CCL2 CILP CDT1 BST2 ATP10A ALCAM TWF1 IER3 IFITM3 DBN1 CEP192 KCNK13 PHGDH NCKAP5L KNSTRN H2BC8 C5AR2 HAVCR2 E2F1 CARHSP1 FKBP11 CCL3 P4HA3 CMIP FZD2 CXCL3 SRPX2 SELENON BMP1 SAMD4B CDC45 CD300LF ME2 MAGED2 ESPL1 GALE PSTPIP1 C1QC NPHP4 TMED3 PDIA6 SRPX IKZF1 CTSC CD84 APOBEC1 STMN1 MYO1G CD53 IGF2BP2 PPIA KCND1 H3C7 MARVELD2 B2M PTPN7 CD52 E2F8 PPFIA4 CAPG WIPF1 EXOC3L1 DSE SRM LGMN DCLK1 PDGFC GM2A RASSF4 MARCKS SLC9A9 ELOVL6 MAGED1 FTL GPR141 SFRP2 NEURL3 ADA RALB PGAP6 TMEM119 COL1A1 ARHGAP30 LGALS3BP NGEF PARPBP APBB1IP TRERF1 TMEM98 LGALS3 AIF1L ITGB3 SELP MMP9 CAMKK2 DOK1 NES PLXNB2 ARL16 RSAD2 PBK LIPA RPL3 KRT80 ABCG1 GAS2L1 HMMR ARL11 RUNX2 NDC80 H4C4 FOXM1 PIK3AP1 SLA MYBPH SPIRE1 STX11 GSTCD SLAMF7 SNX22 HDAC1 DIO2 SRGN SPRYD3 EMP1 PILRA RCCD1 MXD3 MYO5A FIGNL2 PTMA TSPAN32 ARPC1B CD163 MFAP4 NFKBIZ ARG1 THEMIS2 TLR7 LTBP2 ZYX PLA2G4A SLCO2A1 ADAR FSCN1 SLC29A3 RAD51 ELOVL1 DPY19L1 CLEC12A S1PR2 ARL8A F2R TEDC1 CITED1 CXCL16 RCOR2 ACTN1 CYTH4 SLC2A1 TMEM176B MAST3 ORAI2 UBXN11 CHRNG CRLF1 PI4K2B CRLF2 GNPDA1 TGIF1 GMFG AMER2 CENPE CSRP2 TIMP1 BMPER SPECC1 ZNF697 VAT1 IL1R2 CDCA7 MSN AMPD3 IRAK4 CD93 GPR132 CKAP4 CENPL TBC1D9 CTTNBP2NL DCK CCBE1 FCER1G HMGA2 CHRND PLP2 VGLL3 LXN PAOX ECM1 EVL ASPM POLD4 MYO1F SLC6A19 COL6A1 BUB1B PLK4 RHOC CFP GLIPR2 UGCG LITAF HELLS ATP8B4 CD40 ALG8 ABCC3 LBH PEG10 CCNE1 ARHGAP25 OLFML3 TOGARAM2 CAMK1D KCTD11 FCGR1A GPX7 FADS1 SNX20 H1-3 PLPPR3 TREM2 DUSP5 RANBP1 SH2D5 H2AC15 TRPM1 PRSS57 PYCR1 TSKU LRP1 ZBP1 COL5A1 IFITM2 ARSI GALK2 FOSL2 RHOG PLAGL1 SEPTIN9 PAFAH1B3 TUBB6 FABP5 KCTD12 ARHGAP28 BAZ1A PANX1 PTGS2 ITGA5 CLEC4D BLVRB MYOG SCX NPC2 RTP4 MYL4 IL10RA GNG2 CCNA2 STXBP2 SP140 ACTB LGALS1 CLEC7A VAV2 MAD2L1 CKB SERPINH1 SCN5A CLEC5A RACGAP1 VASP OLFM1 DIO3 PGAM1 KCP ENO1 LAMC2 RASSF5 HMGA1 BARD1 LST1 MUSTN1 CLCF1 MILR1 ANKLE1 TREM1 MYMK KLF5 CIT ANXA1 SLC15A3 SHISA5 CDC6 RAB34 ANGPTL4 L3HYPDH SLC25A10 SEC16B LRRC15 TCIRG1 ARHGDIA CDC7 CDCA3 MX1 DTX4 DOC2A SDCBP PDIA4 SH2B2 SDC3 IQSEC3 ITGAL FRRS1 APLNR SPEF1 CCL8 NUCB2 TNNT2 RAB8B GLB1L SPAG5 KIF18B FGD3 APLN IFIT3 HAUS7 HAS1 ALDH3B1 COL12A1 TUBB2A TUBA1B KCNH4 LHFPL2 CCNB2 CD74 TRIM14 GAS7 CREB3L1 PDK3 TTC9 LPIN2 CCN1 CCN5 PDE6H E2F2 BCL9 GLIS3 PRIM2 PLAUR BST1 CAMK4 LY9 AOAH CDC42EP4 BTK PRG4 ARHGAP33 PPIB TLNRD1 VSIR H3C2 ASIC1 H3C1 KLF2 NRM DTL EMP3 COL3A1 BCL11A TNIP3 ALOX5AP ANKRD1 SOX11 MCTP1 IFNAR1 LOX GLB1 SPI1 COL27A1 MTBP KIF23 IL6R RBMX2 ARHGEF39 KNTC1 DOK3 CCL7 MAP4K4 LYN TLR4 LRRC8D MEST NAAA TACC3 H4C6 ADAMTS6 CAPN6 TSPAN9 MAN2B1 COL16A1 KIF2C KIF11 CDK5R1 TWIST1 IGSF10 TRAM2 EVI2A IL17RC ITGA7 IL2RG PABPC1 CCR2 MOB1A CORO1B NCKAP1L MT3 NPDC1 MYL6B DCLRE1C ALDH1A2 DNA2 ITGAX LOXL3 CYSLTR1 H2BC7 ADGRA2 THBS1 RIPK1 RGL1 H2BC9 PTPRO PLA2G15 ACTG1 RRBP1 PPIC HDC RAD18 CDCA4 HGF PF4 SYNGAP1 ANPEP PTAFR CD68 CD33 BRCA2 SKP2 METRNL VASH2 EEF1A1 FBXO17 ADRA2A KCNA3 NAGPA RAB32 DAP KIFC1 VAV1 HSD17B12 SQLE OS9 BRSK1 ADAM8 SACK1D DERA IL36R TFEC TPPP2 SLC7A7 CYBA INSYN2B PTGR1 WDR62 THBD RASSF2 TLR8 VDR BORA CYTIP FOLR2 LAPTM5 PCOLCE CHRNA1 BLM IL13RA1 CCDC8 LOXL2 CAPN12 SH3BGRL3 M1AP ULK3 CUBN OAS2 TNFRSF10B RHOH ATP8B2 ECT2 CORO1A CHST11 GALK1 KIF4A CMTM3 RTL1 SRC PLCB2 PTGER2 PHETA2 B4GALT2 HHIPL1 TIFAB TONSL NFAM1 STIL IRF7 TUBB3 ARL4C XXYLT1 LACC1 TSPAN18 CENPC SDC1 SLC38A1 SLC7A11 FAM111A ITGA4 MALL POLA1 ADCYAP1R1 TRAM1 MIS18BP1 S100A8 TNFAIP6 PIK3R6 STAB1 OAS3 CDC25B JPT2 KATNBL1 ZDHHC15 CERS5 SOAT1 CD48 GALNT4 TRIP13 PTBP1 FBXL13 ARC STK10 MYC PDIA5 ADAMTS7 NLRC5 NT5DC2 NFKBIE MFAP5 ANGPT2 THBS4 MEFV ARL6IP1 ANKRD10 MMP14 ATOH8 PPBP BRIP1 TBXAS1 DEPDC1B TLR9 FXYD5 STING1 ASAP3 SPRED1 NLRP3 PML GPR176 SNX1 TRAPPC14 CXCL2 CDCA8 FBXL22 HIVEP3 HVCN1 TOR4A CDR2 SERP1 F2RL1 GPSM3 CKS1B MRC2 ID2 C1QTNF3 MCUB MCTP2 HPSE P2RX4 TIAM1 RAB31 CLIC1 MCM2 GPR162 PPM1H CASP3 H3C6 NCS1 LCTL PCDH7 PTGFRN VCAN MYOF TUBB2B ABHD2 GIMAP4 H2BC12 IGF2 CYBB ADCY7 H4C12 ESD MEX3A BUB1 KIF15 IFITM10 COL5A3 LCP2 FIGNL1 SBK3 GDA IGSF6 KIF20B EIF2AK2 LCP1 SPSB1 ULBP1 SHCBP1 SLC16A2 CSTB PLEKHO2 MS4A7 KIF14 LASP1 SMC4 NAGK DBF4 KBTBD11 CSGALNACT1 SLC4A3 CLU DNAJB1 MAST1 TCF19 SERPINE1 BRCA1 ARHGAP15 TNFRSF1B ARHGAP22 HASPIN IER5L PSAT1 SYCE2 GPR35 CSF1R CERK APOBR ENAH WDR1 CD248 WDFY4 SLC37A2 CERS6 SCAMP5 BLOC1S3 H3C10 BIRC5 RAB11FIP1 ATP6V0D2 RIN3 PTPN6 GLTP KIF21B PDPN TPX2 EEF1AKMT3 LRRC32 IFITM1 SELENOM CXCL5 EPB41L3 ITPRIPL2 ST3GAL4 PAQR4 ZFP36 OLR1 JUNB CTSB RBL1 TARM1 FOSB H2BC11 EAF1 PCLAF ST8SIA2 DOCK2 FMNL1 PTK2B HCAR2 LIG1 ANLN TNFAIP8 TPM3 PTPN18 PSRC1 BCL3 CD86 TES SULF2 IER2 PRC1 LCE1F SLC39A14 IL33 NCF1 CEP128 RBM47 CNPY3 ERCC6L SPP1 CDCA2 P3H3 LFNG H4C2 SH3BP2 MMP19 HTR2A CRELD2 PLD4 RIPK3 PTK7 H4C14 EHD1 DDAH1 ZFP90 SOX9 SYN1 ADAM12 LAYN MTPN DAB2 ARF6 PLAC8 COL6A3 FGR TMSB10 H4C1 ADAM19 CHSY1 AURKB RARA ARID5A CUL7 LPXN IRAG2 CCDC88A ENC1 RAB7B CCDC80 GUSB GCNT1 DCTD PFKL AIM2
Column: IMT2-4-e70093-s001.xlsx-S10-Unnamed_2

Paper: PMC12747532 (part 2 of 2)
